Gene lists read by software from the paper's tables and supplementary files (Rummagene). Names were converted to human gene symbols, whatever the organism studied; row order is not kept.

Genes (30): SPINT2 SCRG1 ADAM33 FGFR4 PDGFRB S100A4 FGFR2 GRB2 ABL1 FGF23 YBX1 KRT7 MAN2B1 FAP FGR GAPDH KRT19 PLAU FGF9 CD34 MET CA12 CRABP1 AGT KRT14 CD36 PDGFRA CDK1 SYNPO2 OGN
Column: mmc2.docx-0-ID
Caption: Supplementary data 2

Paper: PMC9334218
